Paper: PMC3356043
Source: Rummagene, which extracts columns of genes from supplementary tables. Genes are given as human symbols even where the study used another organism, and not in the table's order.

Column: fonc-02-00037.nxml--Unnamed_0
Caption: most of measured analytes had a negative, although non-significant, association with TCDDcurrent levels (Table **3**)  Dose–effect relationships between ln-transformed cytokines measurements and ln-transformed TCDDcurrent concentrationsIL4IL5IL6IL7IL8IL10GMCSFTNF-αEGFEotaxinFGF2FractalkineGCSFGROIP10MCP-1MDCMIP-1aMIP-1bsCD40LTGF-α
Genes (11): CCL2 CSF2 CSF3 CXCL8 EGF FGF2 IL10 IL4 IL5 IL6 IL7
